Paper: PMC11793774 (part 6 of 25)
Gene lists read by software from the paper's tables and supplementary files (Rummagene). Names were converted to human gene symbols, whatever the organism studied; row order is not kept.

Column: ppat.1012456.s005.xlsx-cDC1_NX-Unnamed_0
Genes (684): STIP1, PLSCR1, ERP29, IRAK1BP1, ATP6AP1, ARID5A, GRSF1, SEC61G, H1-10, TM4SF5, SEMA3B, COX11, PDE8A, DAXX, BRAF, BORCS5, NDRG1, RBM19, GYG1, MIMS2, EXPH5, BCL2L13, FNBP1L, LMO2, SDHD, AAMP, H2AX, NISCH, U2AF2, LAMP2, CDC37, LTBR, ADAP2, DOCK11, SERPINA1, TSPAN3, MKRN1, VPS25, PRELID3B, TPI1, ANKRD10, TANC2, MED9, H1-3, GLB1, MAPKAPK2, RBPMS, UBE2E2, LSM6, IFI27, CCNT2, HDLBP, GTF2F2, PARP12, PEMT, DUSP1, PRRC2B, RILPL2, ADORA2B, RUVBL1, CHCHD3, ADD3, NCF2, NPM3, EIF4EBP2, ZNF641, HIF1A, ST3GAL3, APOL6, PHC2, MX1, EVL, LAP3, RBM39, PUS1, NDUFB10, ATF7IP2, PARVG, BEX4, ZNRD2, TAPBPL, KLF12, GADD45B, ANKRD12, TMEM238, TOMM22, ELF1, VTI1B, PSMA2, DNAJC2, FUOM, BLM, MBOAT4, RIN3, FARP2, ELOVL5, STX8, CCDC69, TRIM72, EGR1, STK11, RABGAP1L, SNRPE, OAS2, NSMCE1, LYAR, P4HTM, RBM27, MXD1, TRIO, UQCC2, PJA2, SURF4, SRD5A3, EBAG9, SFMBT2, EIF3J, MBD2, FLT3, GPHN, DNAJB6, MIDEAS, ZFP37, TMEM50B, SRPRB, RASSF4, HGS, SYNE2, USP5, AKAP9, KDM2B, UNC93B1, IFI6, LRP10, JUN, PSMD3, FAM117B, UTP18, DOHH, TRIB1, NUB1, PLAAT3, RARA, RNFT1, IFI35, SLC18B1, SNAP29, MRTFA, BIRC6, ARHGEF2, CCDC66, EIF4G3, BRMS1, ALYREF, KLHL6, RRP7A, RAB4A, BAIAP2L2, IVNS1ABP, TNFSF12, ITGAL, MAT2A, ADGRE5, TAF1B, GLRX3, EYA3, HMGXB4, DNAJC25, COX20, ABHD16A, ERH, TBC1D1, IGFBP6, POLD4, SAMTOR, CD47, RNF135, MED28, LRRC8C, MAP1S, UBR2, BCL3, PBRM1, SLC35A3, WDR83, PITHD1, RAP2B, ADRB3, RINT1, FBXW2, FBXW7, SPECC1L, DNM1L, LMBR1, CARD9, TSPYL2, TCF4, RNF121, RABGEF1, CD40, PMPCB, PIK3R1, SCN9A, NEU1, DAZAP1, RUNX1, CSNK1G3, TBC1D4, XBP1, GNAO1, EPSTI1, POLR3GL, APOBEC3H, VPS51, MAP3K5, IL10RA, PLCB2, PIM3, WWOX, MAP2K5, KCNMB1, PLAU, ZNF700, PAIP2, NLRP3, IGHMBP2, NYAP2, GALNT7, PRKX, CTNNBL1, DDX39B, IL2RG, SNX2, SLC39A11, OXA1L, CUL1, DDOST, OMA1, PTPN1, FCHSD2, TNFSF13B, KRI1, CMC1, RAB5A, ARID4B, ILKAP, CD2, HNRNPU, LAT2, NDUFS3, LGMN, LBH, NUP153, MAPRE1, GABRG3, PPCS, MYO1G, SGK1, CIAO2A, PPM1B, SRP14, NAA20, MED7, ATP1B3, TRPC4AP, SERTAD1, ZFC3H1, ERGIC2, RAB18, SLC25A39, TM9SF4, IDO1, DPH3, OGA, CD81, DESI2, POLR1H, HDAC3, MBIP, PSMD8, ANKRD26, CSK, FOXK2, CASS4, FNBP1, DUSP22, PEPD, FAAP20, WIPI2, BAIAP2, ACAP1, ENY2, TOR1AIP1, PDLIM1, MX2, OTULIN, CDC16, ADIPOR2, SRSF5, MRPL15, PRKAR2B, SPIDR, AUTS2, NDUFS8, NRBF2, MSH6, RNF19B, SENP7, UCP2, GBP3, BTBD3, STAT1, PRDX3, TMEM59, VPS35L, SLC38A9, IFT25, TP53BP1, SOD2, CD300LG, CERS5, ARL4D, COP1, PYCARD, BCCIP, FBXO6, TVP23B, GTF2E2, ARL6IP4, SUCO, ELOC, BBX, ACSL1, GOSR2, SERBP1, SOCS1, ABHD11, PAK1, H2AC20, EIF4G1, MED31, RABGGTA, CTSA, ARL5A, CRTC3, APOL2, ZNF451, BCL2L14, RGS1, LACTB, GPR157, CHD7, ASAH1, BUB3, RFC1, MTRF1L, CDCP1, ALG2, ICAM1, INPP4A, DNASE1L1, CTSB, TWF2, VSIR, ATF2, RBBP7, TFDP2, CCND1, WBP4, PPP3CB, BRI3, LYN, LDLRAD4, MRPL17, COPZ1, ITGAX, NABP2, FBXL17, EIF4E, RNF13, FGD3, IGFLR1, NOP10, ST7L, MTMR9, TPK1, ZNF267, IRF7, MTREX, MACF1, LGALS3BP, SSBP3, CCDC6, AQP3, PLAC8, TXNIP, DCTN6, TTC3, FEZ2, SLC8A1, PDE12, SHFL, KIFAP3, MYO9A, CWC22, DERL1, CDC42EP3, CD38, RUBCN, MAN1A2, TRAPPC12, IGF2R, HARS1, CLIP1, MARCKSL1, PDZD11, EML4, CASP3, TMEM106B, NIT1, PIP4K2A, UBE2N, TNKS, SFT2D2, NMRAL1, DEK, RTRAF, STN1, LBR, MED12L, FUCA2, CAPN2, LMAN1, CBX5, MYO7B, PHF5A, AARS1, TOP1, IREB2, RNF213, UPF2, FXR1, CD52, RASGRP1, PLEKHA5, ZCCHC8, VAMP5, RETREG2, TAPBP, KDM7A, NFKB1, NCOA6, POLD1, ERCC3, MPZL2, ISG15, SLC31A2, SNRPA, STK40, TNIP1, MED29, NDUFAF3, PCBD1, AGK, PSMD9, ISG20, RHBDD2, CRYL1, ZNF699, ALKBH8, ELAVL1, UBE2L3, XRCC6, GPBAR1, CRNKL1, CTNNA1, LEPROTL1, STK17B, AP2B1, SF3B6, DESI1, NDUFAB1, SAMD9L, PLAAT4, CAMP, CD68, TENT2, SLF1, DCPS, DECR1, NAGK, SMG7, TIMM17A, LSM10, CPSF6, JAK2, EFCAB11, MT1E, NABP1, NOTCH2, RER1, DDX1, DTX3L, EPB41, AP2S1, MEFV, RMDN1, YLPM1, CTSS, VAMP4, BLCAP, SUPT4H1, WDR45, STMP1, BRIX1, MT2A, XRN1, NUDT4, REPIN1, RGS14, HNRNPM, HSH2D, RDX, NCOR2, PSME2, SYNJ2BP, SLC38A10, PNKP, ANK3, ST13, POLR2C, DDX60, REEP3, LAG3, SLA, LRRK1, GID8, CD200R1, PSD4, GIMAP7, EHD4, KLHL25, GPX1, CYTIP, STRADA, CSRNP1, AIDA, LMNA, CDK2AP1, PWP1, XRN2, CXCL9, NAXE, UBE2E1, HDAC9, RAD23A, PDLIM7, UBE2L6, PLP2, FAM241A, SUSD6, IPO9, BNIP2, SEC24D, HCFC2, SLC66A1, AFF1, MRPS18A, CHST12, MIER1, NAPA, PTK2, CD2AP, ING3, VPS16, AASDH, SNX20, GOLGA5, NOAZFP, HTATSF1, IL18BP, P4HA1, PCF11, IRF1, TAF6L, IDH3A, TSPAN33, RESF1, SMPD1, MAP3K8, LRRFIP2, KDM5B, TMBIM6, DENND4A, CTTNBP2NL, SLC30A9, SNF8, ASB2, BMP2K, IRF9, P4HB, CYC1, PRKAR1A, RBM34, VSIG8, CEP57, NR4A1, HVCN1, SDHA, TNNI2, KLF4, CIMAP1B, CERS6, RAB1B, PPP1CC, MCRS1, SH3BP5, INTS9, AEBP2, HMGB2, MTMR6, WDR89, CISH, AP5M1, SLC16A1, SKIC3, CSF2RB, MPHOSPH8, SMAP2, CEP350, MRPL20, PPM1J, COPS5, UBA1, FAM167A, FLYWCH2, PCID2, DNTTIP1, DCTN2, DEF6, MESD, HDAC10, WDR13, ZNF415, EIF1B, OSBP2, FIG4, PLBD1, TAF7, USP34, BCL2A1, LPCAT4, MRPL52, SLAMF8, NCF4, WARS1, INPP5F, PDE6D, DSE, CSDE1, STAC3, S100A6, PIK3R5, CHIT1, UBTD1, CD79A, WBP1, CA9, LCOR, UEVLD, UBALD2, CTDSP2, VAMP7, BTG1, SYNE3, ADGB, TGFBI, CD9, CD4, TMIGD3, MTHFR, PLSCR3, PHKB, SUPT5H

Column: ppat.1012456.s005.xlsx-cDC2_2dpi-Unnamed_0
Genes (515): CLEC10A, RNF19B, TANK, DENND4A, CARD19, PLAAT4, ZBP1, PSMA6, SIAH2, SERPING1, RTCB, IFI6, ARHGDIB, EIF3K, ADAR, PSMC5, GLIPR2, PITPNA, FMNL2, FBXO6, RUNX1, TOR1B, NHLRC3, APOBEC3D, PZP, RGCC, SIGLEC5, CTNNBL1, EIF2AK2, TPM4, CXCL10, PTEN, CISD2, PSMA2, PABPC1, RIN3, PSMC2, IFI27, CD68, DNPEP, STX11, SHISA5, DUSP1, CPM, ICAM1, NCKAP5, XBP1, ID3, XRN1, MOV10, EEF1B2, PIK3AP1, MPEG1, GSTO1, IL27, TOR1AIP1, HSPA5, VOPP1, GRB2, SOCS1, CNIH4, HNRNPH2, CD1E, QARS1, IRF7, RBX1, EXT1, NAAA, CD163, VDAC3, SP110, MOCOS, MX1, TOMM7, RGL1, ANTXR2, EVL, FLT3, TRIM14, GSDMD, DECR2, SLC25A6, RAB18, CHD1, IFIT3, PEBP1, RIN2, CD14, EIF3F, TARS1, AHNAK, H1-3, RILPL2, SNRPG, ARMCX1, SOCS2, SAMTOR, MINK1, TPM3, MOB3B, CPVL, A4GALT, ODC1, CLASRP, KCNMA1, CD207, TMBIM6, CD1B, EIF4G1, HERC6, APOBEC3H, APOL2, IFIT5, MPP1, S100A4, OASL, CSF3R, TMEM140, FCER1A, MANF, OAS1, BIRC3, GIMAP2, RSAD2, CAPN1, APOE, PYCARD, BAK1, MOB4, SEC61G, CD200R1, GBP7, TRANK1, OTULINL, P4HB, CD69, PARP9, TRIM21, CXCL16, SLC25A43, RNF213, DNAJA1, NCOA7, MRPL40, ATP13A1, TREM2, APOC1, SLC39A10, LRP1, SMARCA5, CKB, LAT2, DDX60, CHST11, AP1S2, YARS1, COMT, EIF3L, TREX1, CBR1, MCRS1, HSH2D, CHMP2A, MX2, CGAS, VAMP5, TAPBPL, TRPM2, MRC1, PTTG1IP, BAIAP2, PML, DSE, TRIM25, TSC22D3, MTSS1, TRIM5, RAB8A, TAPBP, CD47, SLC38A5, PLA2G4C, NUCKS1, RARRES1, ARHGEF3, SGK1, ARPC5L, ETV7, TBC1D8, SMCHD1, DHRS9, COQ2, PLAC8, CFD, FOSB, IRF9, PSMB9, LSM2, MED29, TMEM50A, ISG20, EIF3H, RBL2, RBPMS, PM20D2, GUK1, HABP4, SIGLEC1, HARS1, UBE2E2, TNFRSF21, RBCK1, IL1RN, RWDD1, SPATS2L, TMEM107, LIG1, FCGR2B, PLEKHO1, ATP8B4, CD9, APOBEC3A, IFI16, SLC3A2, SORT1, EIF3E, CLEC2B, HSPD1, SPAG9, GIMAP7, MVP, BCL3, GNB4, DTX3L, GBP3, GRN, NAMPT, NAGK, OAS3, BTF3, CD34, LY86, RAB7B, YPEL4, ZNFX1, YPEL3, TFG, GLIPR1L2, ABCA6, IMPDH2, UBXN4, PARP14, FNBP1, TLK2, NEIL2, APOL6, CIMAP1B, PSMB1, IFNGR2, PPP1R14A, TNK2, JAK2, TRAFD1, LTC4S, CCNI, IRF1, RAB5C, IL15RA, PSME1, CAMK1D, NUB1, SLC31A2, PLBD1, PIM3, ATRX, SRGAP2, SCIMP, NAPA, PLCB2, CD44, PRPF8, PDK4, UNC93B1, ECM1, NINJ1, ALDH3B1, RIPK2, FBXO7, TMEM243, YBX3, STAT2, CASP1, CD36, BTG2, ITM2C, PID1, SP100, POR, NDUFAF3, SLFN5, NSA2, MAX, CYBRD1, NCF1, MARCKSL1, ANKRD22, IFI44, SAMD4A, SARS1, LAMP1, SAMD9L, CHMP5, ADA2, LAIR1, ISG15, PHACTR1, TIPRL, QPCT, ENY2, PARP12, MTHFD2, PPIF, ARMC8, NMI, CD164, TCIRG1, CFP, PSRC1, EIF4B, ADA, SNX1, FCN1, PRSS55, MAPK1, GSAP, MT2A, DEK, TNFSF13B, EHD4, OPTN, KCTD14, CD37, TMEM131L, BID, SLAMF9, FERMT3, IGBP1, DDIT3, PCYOX1, SLC25A37, C3AR1, FOXJ3, CST7, NPM1, SOD2, COX7B, SLFN13, CD40, DDX39B, SPTLC2, PSMF1, ADRB3, CCND1, PSMB2, IDO1, HERC5, EIF2S2, LTA4H, ATP6V1E1, PLSCR1, CXCL11, FAM111A, PI4K2B, PSMA3, LAMTOR5, PSMA5, CD1C, ZC3HAV1, TBL1XR1, PSMB10, FDFT1, CLDN1, GABARAPL1, PXDC1, CXXC5, ADAP2, CXCR4, PHLDA2, GIMAP4, PSMA4, TMEM123, INSIG1, RSL24D1, TNFSF10, ABHD6, GLRX, NT5C3A, DRAM1, MBP, CUL1, HSBP1, ANXA2, LAP3, JAML, SH3BP5, CD86, TGFBI, AQP3, PSTPIP2, NIBAN1, BST2, GIMAP6, EPSTI1, PSME2, IFIT2, EEF2, SAMD9, HIGD2A, RASA2, SMC6, BCL2L14, MED17, CCSER1, DRAP1, PSMB8, PSMD11, CYP27A1, HIRA, HELZ2, C5orf15, MYOF, OAS2, CMPK2, SEC23IP, IL18, JUN, SDC3, DUSP5, RETN, ERP44, STAP1, LGALS3BP, TMEM176B, CFLAR, ATP6V0A1, CD1A, PER1, RAMP1, STAT1, TGFBR2, GPR34, RABGAP1L, ZBTB20, UBE2L6, IFIT1, MKNK1, CCR6, TMEM14A, CD38, LMNB1, CD48, SRC, CNP, IL18BP, DESI1, MPDU1, IL13RA1, EIF3D, PLD4, RNF114, DAPK1, DYNLT1, FN1, TMEM51, DOCK5, SCARB1, XAF1, SHFL, DDX60L, IFI44L, CD52, C3, HMOX1, RNF130, GCH1, SCARB2, TMEM60, RBM43, ELMO1, PLP2, ATOX1, RASL10A, ADORA2B, PHF11, KCNH7, ACSL1, ARHGAP22, OPN3, PLAAT3, RRBP1, TFEC, IFI35, TPD52L2, STAMBPL1, PLA1A, CLIC2, GNAO1, CCL17, ATP6V1B2, MRAS, ERO1A, PRKDC, VAMP8, DHX58, RIGI

Column: ppat.1012456.s005.xlsx-cDC2_NX-Unnamed_0
Genes (310): UBE2E1, PLP2, LY86, CCR6, SIGLEC6, MARCHF2, ATP6V0A1, CLIC2, MPZL2, RGS10, FYB1, FBXO6, IDO1, HERC5, GIMAP4, IL18, BPNT2, NMRAL1, RRAGD, CLK1, OAS2, PLEC, FCER1A, AKR1A1, CYP27A1, CYBB, ADA2, RBPMS, PARP3, ISG15, RAB37, ATOX1, ERCC1, GIMAP6, CD9, HMGN3, SIAH2, UCP2, NCOR2, CBR1, TXNIP, GNAO1, DHRS9, IFI44L, SYNGR2, GIMAP7, CACNB4, FCGR2B, APOBEC3H, CD68, S100A10, TUBB6, NDRG1, ALPK1, XRN1, PER1, BATF3, BUD23, IL1R2, ALOX5, DHRS7, PSMB8, LMNB1, IL13RA1, CIMAP1B, GBP3, S100A4, TFEC, CLEC7A, NLRC5, STX11, AQP3, SAMD9L, CORO1B, IRF1, IGFBP7, RAB11FIP1, IFI35, GGA2, CUL1, CCDC50, IRF7, NDUFV3, CLEC12A, A4GALT, CXCL11, CD300LF, CD52, CUTA, BCL2A1, IFIT2, SNX22, PSMB9, PTPN1, GPBAR1, FCGR1A, LTC4S, NUB1, CD320, SLC7A7, TMEM51, IGSF8, MT2A, PLAAT3, CNIH4, YBX3, SGK1, PSMD13, UNC93B1, ERP29, APOL2, CISH, DBNDD2, CASP1, ISG20, XAF1, ID3, AFDN, DDX60L, CD1C, GSAP, PPP1CC, GABARAPL1, WARS1, MRPL23, SUMO3, PTPRE, NAAA, CD1E, TNFSF10, CERS6, TMEM176B, ARHGAP18, RUNX2, EIF2AK2, SNX1, SLAMF8, ANKRD22, IFI6, PLAC8, PPIL4, DHX58, C3, SECISBP2L, DUSP5, LFNG, CD1B, IFI27, IRF9, CXCL10, CSF1R, FBXO7, LIPM, NINJ1, CRIP1, RARA, GUK1, OPN3, MICU1, BAIAP2, ABCA6, OASL, IL10RA, PLAAT4, NMI, RABL6, AP1S2, PLD3, TREM1, LPAR5, AP3S2, RIPK2, CXCL9, NDRG2, SLAMF7, CD38, RAMP1, CRIP2, IFIT3, ST8SIA4, DNPEP, OAS3, CDK2AP2, STX17, NAPA, LAIR1, HVCN1, LYZ, PLEKHO1, KLF8, CPM, TNFSF13B, HTR7, GPR34, CD207, PRDX6, CD33, AHNAK, TAGAP, RNASE6, CCND1, GIMAP8, ATG3, MX1, LMNA, CLDN1, ARHGAP17, PALM2AKAP2, PDLIM1, RNF121, ADORA2B, CD44, PRKAR2B, TAPBPL, ADGRE5, ATP6V1B2, EPSTI1, PSME2, PPP1R14A, JAK2, DDX60, CSF3R, RNF213, LGALS3BP, S100A2, TNFRSF14, CD1A, MPP1, VAMP5, BBC3, RGS2, PLEKHF1, PML, COMMD10, VRK2, RGCC, UBE2L6, MARCKSL1, CASP12, SP110, SAMTOR, NAP1L4, GSTK1, RIPOR2, PRSS12, ADAP2, PSME1, SPSB3, DAB2, PLD4, CLEC5A, MYOF, SPATS2L, IL18BP, INSIG1, HSBP1, IL15RA, SOD2, CLEC2B, RETN, IFNAR2, GBP7, RAB8A, RASL10A, PYCARD, STAT1, HEXA, SPNS1, TMEM256, TBC1D8, PARVG, BCL2L14, LAP3, CDKN1A, NCF1, SLC31A2, VMA22, DCPS, PTGER4, PLXDC2, PLA2G4C, SERPINA1, PLA2G4A, CCL17, CFLAR, SERPING1, ADRB3, ITGAM, SLAMF9, PSMB10, SPAG9, MPEG1, RELL1, MRC1, APOBEC3D, APOL6, INPP5D, CD80, DSE, CD40, LIPN, UBE2E2, MX2, TMEM106C, FLNA, TSC22D3, CD36, LIG1, EXOC4, SEMA4D

Column: ppat.1012456.s005.xlsx-Epithelial_2dpi-Unnamed_0
Genes (212): PUM3, EXOC2, TLNRD1, SIRAL1, LRP1, UAP1, SAMD4B, SIN3A, PRXL2C, THSD4, SLC36A4, GSTA4, DAZAP1, MYO5A, RBPMS, GRK5, CCT7, DHCR24, SLC18B1, ARMC10, CPM, NR1H2, IFI27, NR3C1, ACP5, NPM1, PML, SUZ12, SNRNP70, GINS1, RAB5C, LONP2, CUL3, CAPN1, ZYX, PAPSS2, PPFIA1, KLHDC3, SAMTOR, RALY, RTF1, FBXL6, GOLGA2, PGM2, SAMM50, KCTD11, VAMP5, SUN1, KDM3A, NF1, LETM1, ANXA11, XRCC1, SMG6, S100A8, APH1A, SMARCA4, IPO7, USP9X, COMMD7, PCMTD2, PPP1CA, RAB2A, NUDT4, GINM1, LRMDA, WDFY1, IFIT2, ZNF514, TTC3, FN1, TMA7, RMDN1, SSBP2, PSMG4, GNA11, GSK3B, MATR3, STYXL1, ISG15, ERO1A, ADORA2B, NOL7, BCAS3, PLEK, TLK1, CCT6A, ATF6, SOAT2, ETHE1, IFNAR2, ZNF706, VPS26A, CD48, SLC1A1, PAIP2, PFKP, CALCOCO2, RBM39, IFI44L, MAF1, LAMTOR4, KDM5B, S100A2, PNKP, CFLAR, EEF1B2, APEX1, SPATA6, ERAP1, ARHGAP21, PLEKHF2, ARL13B, SPATA18, ARHGDIB, PAQR8, BTG4, OSBPL9, EIF4G2, CARMIL1, MTSS1, RASSF8, GSPT1, ICE2, GSAP, TOX3, ATP10A, MTFR1L, KEAP1, GAS6, CTBP2, CAMP, FBXO15, SPG7, CDKN1A, CDC34, RAMP1, KLF6, NSRP1, RALGPS1, SMIM5, TBC1D4, NAXE, SNX32, GSTZ1, EPSTI1, GTF2A2, SSH2, VPS13A, PARP1, ELOA, AKR1B10, IFT38, PCCB, PDCD4, ST7, CYSTM1, SLC7A7, ANAPC5, ZNF22, SLC25A11, CEP43, ILRUN, CYFIP2, SHISA6, RARS2, ACYP2, IFT27, COL21A1, CCL18, PHACTR4, SNX13, SETD3, ATF7IP, CD44, SCGB1A1, NHERF1, YIPF6, SF3B6, PTPMT1, P4HB, ATAD2, KTN1, CHORDC1, RNF167, PTRH1, LRRFIP2, HIF1AN, CYP27A1, RUVBL2, CCDC66, GALE, CDK5RAP3, PRDX3, TWF2, PCYOX1, ATP5PO, ALDH6A1, IMPA2, ZFHX3, ARL2BP, IVNS1ABP, GEN1, SCN2A, SIK3, PDE3B, CAMK1D, MRC1, CNDP1, IFIT1, WDR35, CAMKMT

Column: ppat.1012456.s005.xlsx-Epithelial_NX-Unnamed_0
Genes (179): PARP6, LIMD2, RNASE6, ARHGAP45, IL7R, PDCD4, NEBL, CD3D, CDK5RAP3, KDELR2, PTPRM, MAP9, CCDC66, ANKRD26, BMPR1B, USO1, RETREG1, RNPEP, ARHGAP24, EFCAB11, TFF3, TBC1D32, RASSF7, SERINC5, TAPBP, SRGN, IRF1, TMED9, JMJD8, EHF, TPGS2, TEKT4, STARD3NL, SIPA1L1, WDFY1, MT1E, RNF167, SEMA3E, CORO1A, RBPMS, BOLA3, RGCC, RESF1, PTPRC, CCDC91, STXBP6, AKAP14, AHI1, NDRG2, HP, PIR, MT2A, YEATS2, GIMAP7, SLC31A1, NME5, CD53, CD52, HERPUD2, FLNA, LCP1, ZFTRAF1, GMFG, MLEC, GRK5, HYOU1, STRN3, SPATA18, CD48, PDCD2, CRIP2, EMP3, KLHDC10, NCOR2, CMPK1, CD69, KDM1B, SPMIP1, COL21A1, LRPAP1, ADORA2B, SYNCRIP, PRKCH, CADPS2, S100A8, USP16, LMO7, SLK, CLU, RIPOR2, IFT56, MYO1F, CD7, CTBP2, MIPOL1, ETS1, ITGB4, HSPB1, TMC5, GBP3, WWOX, ZBTB1, OSBPL1A, IFT88, PTPRCAP, GDF15, TM4SF1, TPP1, LMNTD1, CNFN, ZNF19, BCL2L2-PABPN1, ABITRAM, TRAK1, COTL1, FAM81A, SLC39A10, CLDND1, NOS1AP, LARGE1, MAGI1, PARM1, TTC3, RAC2, FCN3, IFT43, APOL2, LMO3, DRC11, ARHGEF1, ENO1, TBCB, DNAI4, GMDS, LMAN1, DRC9, SPAG17, ERC1, ICAM1, SPATS2L, MGLL, PPFIA1, EFL1, FAM216B, RAB11FIP1, ANXA6, CLIP1, MYCBP2, LYN, GIMAP6, FHIT, RNF213, MT1X, ATF7IP, NAPG, ZFAND3, ABCC5, PLA1A, SPATS1, TMEM212, PLEKHA5, ZC3H11A, ARFIP1, ERLIN2, STAM2, SLC22A4, S100A4, IFI27, SAMD4B, VAV3, CD3E, MRTFB, BPIFB1, LAPTM5, SAMTOR, ST6GALNAC3, DNALI1, WIPF1, PGLS

Column: ppat.1012456.s005.xlsx-Macrophages_and_Monocytes_2dpi-Unnamed_0
Genes (162): APOBEC3A, IRF7, PARP14, PLP2, KCNH7, SDC3, GBP3, PSMB9, IFI27, VAMP8, NMI, LAP3, XAF1, IDO1, AP1S2, S100A9, IFI44L, SAMTOR, NIBAN1, ISG20, OAS2, S100A8, ZC3HAV1, HELZ2, RAB44, SCIMP, DHX58, CDA, ISG15, STAT1, PLAAT4, PLBD1, ADORA2B, STAT2, TNFSF10, CXCL11, DSE, MOCOS, SPATS2L, CCL2, TRIM25, CD14, RSAD2, CPM, RTCB, NAPA, VAPA, MX1, EXT1, SLC25A6, SAT2, DDX60L, DTX3L, GIMAP4, CYP3A5, CD101, BST2, CMPK2, EIF2AK2, IGF1, IFIT2, CD38, SCAPER, MT2A, LY86, SYN2, SP100, CXCL10, FMNL2, RNF213, IFIT1, JAK2, AKR7A2, IFI35, DDX60, NSA2, S100A4, LGALS3BP, GBP7, DENND1B, TMEM123, SLC38A5, NAGK, PML, SAMD9, ATP5MC2, IFIT5, PSMB10, CD36, SLFN13, RBPMS, SASH1, APOL2, MPP1, NUCKS1, SRGAP2, SMCHD1, NPM1, CNP, PIK3AP1, CCR1, PI4K2B, IFI16, IFIT3, RNF19B, CNN2, IFI44, OAS1, TRIM5, OAS3, HSH2D, CCNI, ACP5, ALOX5AP, EPSTI1, NT5C3A, PARP9, PSG7, CD69, SP110, ZNFX1, TNFSF13B, APOL6, IL1RN, OASL, TRANK1, ZBP1, HERC5, S100P, RNF114, RIGI, NCOA7, EIF3L, IRF1, APOBEC3H, CD52, RABGAP1L, PLAAT3, SAMD4A, MOV10, PLTP, SLAMF9, CGAS, XRN1, TMCC3, MX2, DNPEP, ADAR, PLAC8, PLA2G4C, UBE2L6, IFI6, HERC6, STAP1, CCL8, SAMD9L, SLFN5, SIGLEC1, SERPING1, GM2A, SHFL, PSME2

Column: ppat.1012456.s005.xlsx-Macrophages_and_Monocytes_NX-Unnamed_0
Genes (38): FOS, PTGDS, IFIT2, CD14, SERPING1, GTF2H5, VMO1, FN1, PLAAT3, APOC2, PLP2, APOL2, CDA, UBE2L6, RBPMS, IRF1, LY86, ACP5, SAMTOR, MOCOS, PLAAT4, GBP3, CXCL9, CYP3A5, EPSTI1, MCM7, APOL6, DSE, FABP4, PLBD1, S100A9, ENO3, IFI27, MT2A, CELA2B, S100A8, STAT1, CXCL10

Column: ppat.1012456.s005.xlsx-Mast_2dpi-Unnamed_0
Genes (547): PROS1, CNP, IFIT3, PREP, CHST12, HIVEP1, SF3B1, SLC11A2, VPS8, DTX3L, ZCCHC7, IFIT2, H2AC6, MRPS15, NCEH1, MET, LRRC75B, ZNFX1, SAMD9, BRD4, CHD7, ZNF428, RGS12, FOXRED1, TOM1L2, TOMM20, ST8SIA6, ACSBG1, PAQR7, NFATC3, NACC2, RASA2, XYLT1, LRRFIP2, BNIP3L, XAF1, NLRC5, DLC1, YPEL3, MXI1, DPF3, CFAP69, PPIB, AURKAIP1, HNRNPA1, PCDHGB5, RARS2, RAB31, DDX60L, IFI6, NIBAN2, ATP5MC1, FAXDC2, PEX13, PARP9, SLC35F1, HEATR3, ATM, NT5C3A, CCDC12, ZNF514, DNAJA4, SLC17A5, EIF3D, EIF3H, MX2, NUP50, FGGY, PSMB3, CASP1, BRD7, POLR1B, ZCCHC2, DPP7, RAB37, AZI2, ADGRE2, ELL2, KAZN, COMMD10, NCBP2, TRIM25, PBRM1, UNC13B, CD83, IDH3A, DNAJC3, MAST4, MAX, PSRC1, STK24, RSAD2, TRIM5, SORT1, STAU2, ATP2A2, CMPK2, SELENOT, TFCP2, ATOX1, DYNLL1, MOSPD3, MAP1LC3A, KLF10, CHMP2A, LYPLA1, RNF20, CSGALNACT2, PAOX, CSGALNACT1, METRNL, PLA2G4B, FCGR2B, WHAMM, STAT2, MED15, ECE1, SHISA5, POLR3H, RWDD4, HMGCR, IFI16, CBFB, ARSK, RYBP, STXBP5, RB1, EXOC2, XRN2, ADORA2B, SPECC1, GNB4, KIF3B, GNG11, PYCARD, RNF213, PHKB, ATP2C1, APOL6, NRP1, HS3ST1, BORCS8, TRA2B, VPS4A, SMAD7, SHISA6, TPT1, PNN, IFI44L, KLF13, SDF2, COMT, NTRK1, ZFPM2, FRMD8, MACROH2A1, SPATS2L, TUFM, TOR1AIP1, GM2A, FKBP2, ZFAND5, FOSB, COPE, MBP, NFIC, NAP1L1, TBC1D4, SFMBT2, PLEKHA5, RDH5, VPS26B, RBBP5, BAZ1A, BLVRB, COX19, BIRC6, BUB3, AGGF1, BASP1, FKBP5, MRTFA, PRKAG2, IRF7, CEBPZ, MTHFD1, HINT1, SMNDC1, AGK, RRP15, SDF2L1, IL17RA, TMEM131L, PGLS, MVB12B, VEGFA, NUCB1, CFL1, SYMPK, TUBA1A, AKAP8L, SNRPE, CD52, CHMP5, PDLIM1, DDX49, ZHX2, IRF9, RCAN2, EXOC4, KCNH7, TMED9, NF2, RAI14, POGZ, PATL1, OAS2, PHF3, FBXO9, GDI2, CPQ, MGST3, OTOG, LENG8, ZNF700, BACE2, NLK, VPS4B, ERC1, UBE2D3, GRAMD1B, UBL3, TPSD1, HAX1, NIPSNAP2, TAB1, BLTP1, RBM25, ARID2, HS3ST5, UBE2L6, NUDT4, BHLHE40, DNAJB14, SLFN5, GAS7, RMDN3, DHX58, GMFG, COG5, TARDBP, ANXA2, CD68, CEP128, MALT1, THUMPD3, CITED1, QKI, POLR2H, PHIP, ILKAP, DST, PARK7, PIK3R1, PLD1, SDCCAG8, PEX6, HSD17B10, PCNX4, ROCK1, VOPP1, OAS1, ORMDL1, POLH, PPP2R2A, ASIC2, HCLS1, DDX23, RAB14, CDK12, LEMD3, PARP12, FNDC3A, SERINC5, WAS, RLIM, BIRC3, CCDC82, CRYBG1, IFIT5, PRKCE, IL4R, RAB24, ANO1, UBA7, SMIM1, NFKB1, FAM111A, CTSC, PANK3, STAT1, FOS, TANGO6, ADAR, ATP10A, FAM227B, USP25, CYBA, ARL6IP4, PAFAH1B1, AOPEP, MX1, MEA1, BMPR1A, NOP58, WAPL, PARP14, MAPK1IP1L, HSD17B4, SEC23IP, PIBF1, NENF, RAP1GAP2, COPZ2, BABAM2, CST7, MRPL23, HPGD, LAP3, YTHDC1, MILR1, STRADA, PSMA4, RPAIN, MOGS, ATP8B4, PLAAT3, PSMF1, LPP, ZC3HAV1, BNC2, SLC30A5, PHF11, ZNF394, PML, SPRED1, MIB1, IFI30, ZBP1, CIAO2B, BLTP3B, FBXO7, TIMP1, NCALD, MARCHF3, PLCL1, AFG3L2, CYTH1, ABHD12, BAX, NBN, CD59, CHCHD6, NUCLEOLIN, FAM120B, TRIM22, HERC6, GET4, CD48, SERAC1, PSMG4, TASP1, EIF4G1, TAF3, SERGEF, TEX264, SP140, ARAP2, IFIT1, WDR59, SYNRG, PIK3IP1, HERC5, SEPTIN2, PITPNB, SRPK2, PTMS, KIF5B, YJEFN3, ALPK2, ABCB10, NDUFAF2, APOE, HSPH1, HDAC1, NCOA7, EPSTI1, WBP1L, PRKDC, EED, HYAL3, ASCC3, IFI44, CARHSP1, GADD45A, CHKB, RNASEH2B, CCNG1, BST2, DDX60, NDST1, EMP3, BDP1, DDHD1, TPPP3, MCC, GPAA1, MYO1D, GALC, AFG2A, BMS1, INTS9, CALR, COBLL1, INTS6, CHRM3, ADCY3, JARID2, MGRN1, PLEKHA1, INPP5D, UBE2K, ANKRD10, CUL5, MYRIP, UBE3A, GSG1L, RABGAP1L, TPST2, TMEM176B, KIT, SERPINB9, SP110, SELENOH, ETV5, SOD1, LAMTOR3, MLLT3, ILF3, NHP2, TRANK1, DDAH2, NEMF, RAD51B, ESF1, PPP1R18, SAMD9L, PRXL2A, SLCO2B1, MTPN, CLIP4, HELZ2, ZNF292, VMO1, OAS3, SPCS2, YTHDC2, PTK2B, COPB2, NEDD9, RIPOR1, FUBP3, SP100, DYNLT1, IRAG2, ATP6V1H, ZHX3, IFT80, NAA16, CTNNA3, PARN, LMTK2, HTRA2, TMEM164, RASEF, SEC31A, FLNB, LPIN2, SMYD3, PSMB9, ARRDC1, ANKRD62, NXPE3, P2RX1, PECR, NELL1, TBXAS1, KIF2A, PDE3B, SCP2, PLAC8, CBX1, G3BP1, CUX1, YEATS4, SRP68, CCL5, HBS1L, HCST, EIF2AK2, DCAF15, ZFR, CPM, TAF15, CSDE1, TM9SF4, FHOD1, HIBADH, ATP8A1, ISG15, APOC4, PI4KA, TNS1, IFI35, STAG2, ARHGAP18, MAP2K5, UGGT2, LAMTOR4, GSE1, PTPRE, CHD6, ARHGEF3, MAP4, RSF1, MTA1, RFXAP, GBP3, OCRL, STON2, TRAF7, HMGN3, CEP85, FUOM, PSME1, RIGI, SLBP

Column: ppat.1012456.s005.xlsx-Mast_NX-Unnamed_0
Genes (240): CD14, SERPINB1, PIK3AP1, HIPK2, APOC1, PFDN2, TCEAL4, EMP3, VMO1, DYNLL1, SNRPE, SLC3A2, OTOG, IL4R, HRH4, SEC31A, S100A4, NRIP1, CHRM3, CWC15, WDR13, HS3ST5, ANXA2, HSP90AA1, PRDM8, FERMT2, DUSP4, SF1, LENG1, GPR65, MLEC, CCDC82, CAST, PLAAT3, SLC39A11, EIF1B, BASP1, PLP2, BCAS3, OSTM1, TCF25, COX7B, NELL1, PHACTR2, ZC3H15, PRMT2, TRH, HNRNPA1, ETV6, TTC17, CD9, FOS, ACTG1, GATA1, FAR2, ASAP1, ATP5MC3, RIPOR2, FAF1, CHCHD6, FBN2, SLC2A3, COX5B, EEF2K, TPPP3, CREB5, PRKCH, IDH1, TCEA1, NDUFB2, DNAJA1, S100A10, KRIT1, MCTP2, CD52, TESPA1, IVNS1ABP, ENTPD3, RAB37, STIM1, COX17, ERH, ALPK2, GSTP1, HS3ST1, ZFPM2, CHST10, PTK2B, CCND1, RNF181, OGT, MEMO1, LONRF1, ATP5F1E, NDUFA12, CEP85, SLCO2B1, SLBP, ADCYAP1, TUBB6, EMILIN2, PDHB, H2AZ1, ERICH1, BHLHE40, TOX, CAPG, RALGAPB, ATP5MG, H1-0, MET, SLC8A1, CFD, TESC, SNU13, CD74, TPSD1, SCN9A, SMIM1, UXT, DCUN1D2, TMEM160, FADS2, IRF1, GLUL, FOXO3, TMEM154, NPTN, MRPS26, DST, PSME2, GNG11, RYBP, CNIH1, SVBP, ITGA4, FCER1A, AIF1, PRP4K, SARS1, SHISA6, DENND3, PCDHGB5, MAPRE3, EXOC6B, TMEM212, S100A2, IRF9, CCL5, PPHLN1, ZBTB20, CLDN1, FDFT1, TSC22D3, SLC2A6, INTS9, IP6K1, PLD1, MSMO1, P2RX1, CSTB, STARD7, DYNLRB1, CAVIN1, TMEM176B, IQGAP1, GADD45B, CTSC, SETD3, XYLT1, PTTG1IP, GTF2H5, CD300C, DDIT3, MIDEAS, FOSL2, CMA1, NFE2L1, SERINC5, MEIS2, EIF2AK2, TMEM147, DCTN3, VAV3, B2M, GCSAML, LXN, DDX5, DNAJB1, UBR2, JAG2, TMOD3, DYNC2H1, BTBD9, IFI27L2, ITGB7, CEP170, IFNGR1, TNS1, PPDPF, BEX4, SEPTIN2, TBXAS1, ATP8B4, SPCS1, MAML2, FADS1, S100A6, ZNF706, RC3H2, PHC2, CDH23, CDKN1A, DLC1, ROBO2, RCAN1, SLC60A1, INSIG1, CABIN1, TP53I13, PODXL, DDRGK1, MYL12B, BNC2, CISD2, CCL18, PANK3, TBC1D14, BCL2, RCAN3, MSN, APOE, SF3B6, LMO4, FCRL2, MMP25, IFI6, NHERF1, PRKAG2, ZFP36

Column: ppat.1012456.s005.xlsx-Neutrophils_2dpi-Unnamed_0
Genes (355): ALOX5, PPP4R2, WSB1, PML, FCN1, NSRP1, NAPA, IL7R, KCNMA1, NR1H3, NIBAN1, DENND1B, FABP5, IRF1, PTAFR, CASP1, PI4K2B, RRAGD, TPD52L2, AGK, MX1, IFIT1, CD83, CD38, MT1E, SARS1, SOCS1, CHMP5, UNC93B1, APOL2, SAMD9L, CEP170, S100A9, PLAAT4, DNPEP, CD52, ISG20, HMOX1, GCH1, PARP14, CYSTM1, EIF2AK2, SP100, ITGA5, TRANK1, SAMD4A, DMAP1, PSMF1, IFIT2, LY86, DEK, GIMAP6, DHRS9, CPM, CUL1, KLF6, CD86, FNBP1, RIN2, MRPL40, BAK1, ID2, DHX58, KCTD14, SLFN5, CCL2, CKB, SPTLC2, ZFYVE26, SEPTIN11, NMI, VAMP8, SERPINB10, SAMTOR, TNK2, RASGEF1B, KCNH7, CD300LF, DSE, TIMP1, PLAU, LHFPL2, C1QB, AGPAT3, SEPTIN6, MPEG1, MRC1, MX2, TRIM5, VCAN, LITAF, NUB1, CGAS, RTCB, CMPK2, SPATS2L, SLC3A2, PLD3, IL1R2, RARRES1, PTPRA, PSMB10, PLEKHO1, KMO, GIMAP4, PARP12, ANKRD22, CD9, STX17, FMNL2, ATOX1, TRAFD1, IRF7, ADAP2, EXT1, BST2, H1-10, ATP6V0A1, ALDH1A1, SLC2A3, RGL1, CXCL13, DTX3L, S100A8, CCR1, IL27, MARCO, ARHGAP18, PGD, CCL18, UBE2L6, STYXL1, OAS1, ARHGEF10L, PTK2B, EIF2S2, ZC3HAV1, RNF213, ROGDI, LAP3, ST8SIA4, CEBPB, ADA, CD14, RSAD2, TMEM14A, DDIT3, ACTN1, NAAA, APOL6, APOBEC3H, GIMAP8, JAK2, ATP10A, KYNU, CASP5, RESF1, TMEM60, APOBEC3A, IFNGR1, IFI35, PLAC8, IFI6, CEACAM5, CD47, IL1RN, XRN1, VMO1, IGFBP7, LGALS3, LSM2, NEURL3, HERC6, ADORA2B, CALM3, FAM162A, LILRB4, MARCKSL1, SLFN13, TRPC4AP, AP1S2, DDX60, CXCL9, SAMD9, CAMP, DOCK5, OGFR, PPP2R2A, DOCK8, MMP9, TFPI2, CXCL10, HTR7, CD36, CXCL3, RIGI, SGK1, S100P, SMIM29, TMEM176B, HELZ2, TREX1, PRPF3, OASL, OLR1, BARD1, LILRA6, CPVL, NAGK, RBX1, IFI44, INSIG1, IFIT3, SNX6, CD163, TMEM123, TRIM14, S100A4, LTA4H, SDC3, TRIM25, CCND1, PHF11, GBP3, GLRX, XAF1, PHACTR1, IDO1, PTGS2, SIGLEC5, ADAM28, ADAR, NDUFB4, ERO1A, ST3GAL5, CCL8, ALOX5AP, POLE4, HSH2D, NT5C3A, SP140, CXCL8, PRSS55, CHI3L1, PSMB9, CASP4, TREML2, ABTB3, TNFSF13B, DDX60L, CSF3R, SMCHD1, CDA, HARS1, RETN, SCARB2, ACAD10, OAS3, IL15RA, ATF3, HERC5, C3, LILRA1, DNMT1, SVBP, SYN2, SLC16A10, RASSF4, DYNLT1, FPR3, SERPING1, H2AC6, MOV10, CIRSR, SCIMP, IRF9, PEBP1, FBXO6, LIPA, CXCL11, IFI27, GNB4, SIGLEC1, MED17, PSMA5, GBP7, PNP, LGALS3BP, MPZL1, ARMCX1, C1QC, CLEC7A, RAB44, ZBP1, ISG15, C5AR1, SEMA4D, SRGAP2, HSBP1, MT2A, HMGA1, CD300E, GNG2, CLEC2B, PLAAT3, OAS2, UTRN, RABGAP1L, SHFL, LYST, FCN2, RIPOR2, DRAM1, FAM107B, RELA, GPR34, ANPEP, DAB2, IFI44L, TREM1, STAT1, SLC40A1, MBNL1, GPR132, ACP5, FAM111A, TSPAN33, RAB8A, PSMD3, ZNFX1, PHLDA2, SLC25A37, SLC38A5, NUCKS1, RBCK1, PPARG, PLA2G4C, FYB1, NCOA7, SDC2, MRFAP1, EPSTI1, PLEK, ACSL5, PSMB8, LIG1, RBPMS, IFIT5, SNX10, RNF114, MPP1, SORT1, UVRAG, TNFSF10, IFI16

Column: ppat.1012456.s005.xlsx-Neutrophils_NX-Unnamed_0
Genes (369): FGD2, BST2, MNMIP1, TTC39C, C3, UQCC5, DENND1B, CD81, FMNL2, IFIT2, NDUFV3, LILRA6, CHCHD10, SAMTOR, PEBP1, IGSF6, RGS10, PLAAT3, AIF1, SERPINB10, SOD2, PLAC8, TNFSF13B, PLAUR, IL1B, CLEC4E, NAGA, VMO1, MCEMP1, SLC16A10, COX7A1, PLA2G4C, G0S2, DNASE2, MX1, IFI44L, RAB8A, NMI, IFIT1, DTNB, UCP2, ISG15, GTF2H5, SAMD9L, SDC2, GPR137B, ME2, LAIR1, MVP, CD300LF, AGK, IDH1, IFI27, APOBEC3H, CCL4L1, ATP13A3, APOL2, PTGER4, CCL3, ITGA4, SLAMF8, OAS2, GGA2, STAT2, NFKB1, GBP7, SOCS1, S100A9, CREM, IFI35, RNASE6, NDUFS7, VAMP5, PIM3, PSMB8, STYXL1, SPAG9, SLIRP, TMEM176B, RNF38, UBE2L6, SRGAP1, CNDP1, WTAP, SDC3, BTG1, ACP5, SDCCAG8, MBNL1, TMEM256, ARHGAP32, FRMD4B, TIMP1, RCSD1, IL1RAP, ALDH1A1, INPP5D, ZFYVE16, SIGLEC1, POLD4, RNF114, TREM2, MXD1, CEP170, PKN2, CBR1, CCL8, ADAMDEC1, PARVG, CLEC12A, ST8SIA4, ERP29, IFIT3, MAP4K4, KCNQ1, PPIF, HNMT, LIMD2, NDUFC2, CIAO2A, NCF1, YIF1B, IRF7, C3AR1, SPNS1, SNX2, EEF2K, IGFLR1, VSIR, MPP1, CNIH4, SERPING1, OSBPL8, SLAMF9, TRPM2, CRTAP, CXCL11, ARL2, APOE, D2HGDH, JAK2, FYB1, GIMAP8, CCL2, COXFA4L3, DHRS9, NDUFB10, GADD45B, COXFA4, GSTK1, SATB1, SPATS2L, LIMK1, SLC8A1, TSPAN4, ZNHIT1, MEF2C, SAMSN1, NDUFV1, CTSZ, GIMAP4, DMAP1, VEGFA, ALOX5AP, CD82, VCAN, CREG1, PLA2G2D, LGALS3BP, TNFSF12, CYBB, MYOF, IER3, KCTD12, APBB1IP, TPP1, EPS8, SYNJ2BP, MT1X, CSF1R, SPTLC2, IL7R, ABTB3, FNBP1, MGST3, SCARB2, SLC15A4, DDIT3, PSMB10, CD14, PPP1R15A, PARP9, CUL1, RNASET2, NFKBIA, ADAP2, RGCC, AKAP13, S100A8, CD300A, LMNA, RAB7B, SAMHD1, AREG, LAP3, CXCL9, CAT, TRIM22, PZP, LTA4H, PSMA4, SMPDL3A, ANPEP, CTSD, ITPR2, SLC7A7, FUCA1, DYNLT1, LPIN2, PREX1, F13A1, IFI44, SLC2A3, ITGAM, FCGR1A, GIMAP6, RNF213, GPAT3, MS4A6E, MZT2B, ITM2B, SYN2, PSME2, QKI, PSMF1, APOBEC3D, CXCL8, SCIMP, PLEK, CIMAP1B, PRDX6, APOL4, MPEG1, HSBP1, LAMTOR2, RETN, MYCBP2, PID1, INSIG1, SLC38A1, NUB1, DCXR, CLEC7A, GBP3, PHACTR1, SCPEP1, MESD, BLNK, CLEC2B, CORO1B, IFI16, PNP, YPEL3, FGL2, XAF1, CASP12, BHLHE40, GLRX, AIM2, IL1RN, NR4A1, CEBPB, LIG1, CD38, CD9, BCL2A1, RBPMS, SAMD4A, RNF115, STAT1, IRF1, CXCL10, SGK1, HMGB1, TNFRSF21, SCIN, ACSL5, IL21R, GRB2, IKBIP, PLAAT4, MTHFD2, ADA2, PRPF31, PTGS2, APOL6, APOC1, FLNA, IL18BP, MICB, CITED4, IGFBP4, ALDH3A2, SIGLEC5, SCN1B, LHFPL2, MMP9, LIPN, DDX60, SUCNR1, SHTN1, SNX1, ATOX1, MARCHF2, SNX9, PSMB9, PTPN18, ETS2, DNPEP, DSE, TNIP1, FOSL2, TNFSF10, ELMO1, TREM1, PYCARD, TMEM219, PLXDC2, IL2RG, KYNU, CD320, RNASEH2B, OASL, FGR, NDUFA12, SQSTM1, IGFBP7, PLD3, ARHGAP15, GBE1, ATP5IF1, TAPBPL, LCN2, TXNRD1, MS4A7, TRANK1, DOCK8, HERC5, OAS1, ERCC1, GIMAP7, GUCY1A1, DNMT1, CD44, EPSTI1, MS4A6A, TRIM5, CIITA, TMEM59L, MX2, ANKRD22, CASP5, XRN1, TMEM51, SORBS3, GPR183, PSME1, IFI6, CXCL3

Column: ppat.1012456.s005.xlsx-pDC_2dpi-Unnamed_0
Genes (160): PSMB9, LAP3, RNF213, TCIRG1, YIF1B, ADGRB3, PSMA3, SLFN5, NRM, PDE1A, PLA2G2D, PLD4, WDR13, IFIT1, KIF13B, SEC11C, MIB1, FUT7, MVP, PSMF1, FBXO6, STAT1, APOBEC3H, CASP1, EPSTI1, SRGN, IFI27, IFI44, GPR183, XAF1, RIGI, ST6GALNAC4, IFIT5, RFLNB, UBE2L6, PML, SNX29, SORL1, UBA5, CDKN2D, IFIT3, CNN2, GBP3, ATF5, OASL, STAT2, SAMTOR, RARRES1, ATP5F1B, DHRS9, CD38, MS4A6A, IRF7, POR, KDELR2, LDHA, NUB1, MX2, HSH2D, YPEL3, IFIT2, UNC119, CNP, DDX60L, PIM3, SLC2A8, ISG15, DHX58, MYD88, AOPEP, DYNLL1, NAGA, SETBP1, OAS2, IL7R, H2BC12, RILPL2, SAMHD1, HERC5, NCF4, TOLLIP, DDIT4, AIM2, LGALS3BP, EIF2AK2, ANXA2, SERPINB9, RBPMS, TSC22D3, BID, APOL2, ISG20, MYO6, DNAJC3, PI4K2B, TNFSF10, CSF2RB, RETN, IFI44L, ADORA2B, ITGB7, CCR3, SVIP, CXCR4, SNRPG, LSM2, COQ2, PARP9, DNAJA1, MX1, MRPL40, PARP12, SMC6, RAP1GAP2, IDH3A, MICOS13, NT5C3A, IGFBP4, UQCRC1, IFI35, ITPR2, PSMA2, TRIM5, SEL1L3, PLAAT4, PM20D2, SP110, CMPK2, DEK, FGD2, ADRB3, SIGLEC6, OAS1, MSI2, PSMB10, KCNH7, SPATS2L, FOS, ZYX, ERH, IRF1, CYP27A1, SAMD9L, NMI, PPM1J, OPTN, TNFSF13B, LAMTOR5, FNBP4, IFI16, PHF11, APOC1, LANCL2, IGFBP7, ODC1, SDC3, PROS1, GPBAR1, CHMP5, ZDHHC14
